Paper: PMC11952450
Source: Rummagene, which extracts columns of genes from supplementary tables. Genes are given as human symbols even where the study used another organism, and not in the table's order.

Column: media-1.xlsx-deltaK3_vs_WT-Gig-Unnamed_3
Genes (71): UQCR10, DNAJC10, STUB1, HSP90AA1, DNAJB4, TRIM38, POLRMT, HSPA8, NACA, DDOST, BAG2, STIP1, MAGED2, DNAJC7, YBX3, YME1L1, NOP56, EIF3I, NDUFS6, RAB32, FLOT1, RBBP7, PHB1, CTBP1, RPS27L, PEX11B, ALDH3A2, VCPIP1, PARP12, PGAM5, RPL7, IRS4, GPX1, AIP, TARS1, NUDCD3, NDUFA12, SLC16A1, EXOC4, HSPA6, DDB1, AIFM1, TMEM97, RPL28, LMF2, FAF1, UBAC2, PFDN6, MTCH2, PKP3, UBE2J1, NXN, NAA10, SAMM50, PFDN1, CHCHD3, PFDN4, VBP1, UBE2M, NME3, RPL34, PRMT3, ACSL3, OTUB1, IQGAP1, TMEM126A, SPTLC1, TOMM70, SCD, FERMT2, PSMD3
